Gene lists read by software from the paper's tables and supplementary files (Rummagene). Names were converted to human gene symbols, whatever the organism studied; row order is not kept.

Genes (11): AKR1B10, CYP1A1, EMP2, G6PC1, GCLC, GDF15, HAMP, PIM1, SASH1, SLC7A11, TUBA1A
Column: 1749-8546-5-30.nxml--Gene_name
Caption: In the specific case of PHY906-6, three independent experiments revealed 117**2**  PHY906 gene expression bioresponse in HepG2 cell-lineAKR1B10CYP1A1EMP2G6PCGCLCGDF15HAMPIGFBP-3-2PalladinPIM1SASH1SERTADSLC7A11SOS 1TUBA3

Paper: PMC2940884
